Paper: PMC4773583
Gene lists read by software from the paper's tables and supplementary files (Rummagene). Names were converted to human gene symbols, whatever the organism studied; row order is not kept.

Column: fphys-07-00077.nxml--Gene
Caption: real time PCR (qPCR) were designed using Primer3 Input version 0.4.0. (Untergasser et al., 20**1**)  Primer sequences used for quantitative real-time PCR analysisMYH7MYH2MYH1MYH4PPARGC1ARPL13A
Genes (6): MYH1, MYH2, MYH4, MYH7, PPARGC1A, RPL13A
